Paper: PMC4348431
Gene lists read by software from the paper's tables and supplementary files (Rummagene). Names were converted to human gene symbols, whatever the organism studied; row order is not kept.

Column: main.nxml--Abbrev
Caption: in regulating calcium (Ca2 +) homeostasis and affect heart muscle functions (MYH6 and MYH7) (**Table 1**)  HIV-modulated proteins associated with cardiovascular functions and dysfunctionsMYH6MYH7MYLKRYR1RYR2RYR3ITPR1(or IP3R1)ITPR2(or IP3R2)AT2A2 (SERCA2)CALUCaMKIIPI3K(P3C2B)
Genes (9): CALU, ITPR1, ITPR2, MYH6, MYH7, MYLK, RYR1, RYR2, RYR3
